Paper: PMC10823746
Source: Rummagene, which extracts columns of genes from supplementary tables. Genes are given as human symbols even where the study used another organism, and not in the table's order.

Column: 12916_2024_3257_MOESM1_ESM.xlsx-Table_S1-Unnamed_1
Genes (14): BLM AEN APLF CCNE1 HLTF APC BIVM-ERCC5 PIK3CA EXO1 FGF19 CENPS APEX1 SMARCA4 ATM

Column: 12916_2024_3257_MOESM1_ESM.xlsx-Table_S1-Unnamed_2
Genes (14): AXIN1 BRCA1 CCND1 SMARCA2 APLF ATM HMGB1 BLM FGFR1 PTEN APTX CCNH ATR POLH

Column: 12916_2024_3257_MOESM1_ESM.xlsx-Table_S1-Unnamed_3
Genes (13): CCND2 AXIN2 FGFR2 MTOR CDK7 BRCA1 APTX ATR POLI LIG1 SMARCB1 DCLRE1C BRCA2

Column: 12916_2024_3257_MOESM1_ESM.xlsx-Table_S1-Unnamed_4
Genes (13): POLK CUL3 CSNK1A1 MLH1 FBXW7 FGFR3 CCND3 SMARCC1 BRCA2 DNTT CCNO ATRIP DMC1

Column: 12916_2024_3257_MOESM1_ESM.xlsx-Table_S1-Unnamed_5
Genes (14): CTNNA1 MLH3 SMARCC2 CDC73 STK11 BRIP1 CHEK1 FEN1 LIG4 FGF4 EME1 PALB2 POLN CUL4A

Column: 12916_2024_3257_MOESM1_ESM.xlsx-Table_S1-Unnamed_6
Genes (14): FAAP100 CHEK2 CTNNB1 MRE11 HMGB1 RAD18 EME2 BRIP1 CUL5 CDKN2A TSC1 ARID1A MSH2 FGF3

Column: 12916_2024_3257_MOESM1_ESM.xlsx-Table_S1-Unnamed_7
Genes (14): GSK3B CDKN2B FAAP24 GEN1 MSH3 REV1 NHEJ1 FGFR4 BARD1 LIG1 TSC2 ARID1B DDB1 HUS1

Column: 12916_2024_3257_MOESM1_ESM.xlsx-Table_S1-Unnamed_8
Genes (14): HUS1B CDK4 FAN1 ARID2 LRP1 REV3L MSH4 CHEK1 AKT1 LIG3 FGF6 POLB DDB2 HFM1

Column: 12916_2024_3257_MOESM1_ESM.xlsx-Table_S1-Unnamed_9
Genes (14): LRP1B POLL MBD4 CDK6 PEDS1 MSH5 CHEK2 AKT2 PER1 PBRM1 FANCA FGF12 ERCC1 MRE11

Column: 12916_2024_3257_MOESM1_ESM.xlsx-Table_S1-Unnamed_10
Genes (14): FGF14 FANCC BRD7 POLM MRE11 CDKN1A MUS81 MSH6 PIK3C2B ERCC2 MPG LRP2 UBE2B PER2

Column: 12916_2024_3257_MOESM1_ESM.xlsx-Table_S1-Unnamed_11
Genes (14): PER3 UBE2N FANCD2 PRKDC PCNA CDKN1B FANCA NBN SMAD2 BRD9 ERCC3 PIK3CB FGF23 MUTYH

Column: 12916_2024_3257_MOESM1_ESM.xlsx-Table_S1-Unnamed_12
Genes (12): RAD1 RAD50 ERCC4 PPP4C SMAD3 FANCE FANCD2 UBE2V1 PIK3CD CDK12 PMS1 NEIL1

Column: 12916_2024_3257_MOESM1_ESM.xlsx-Table_S1-Unnamed_13
Genes (13): PMS2 RAD51 CDK8 UBE2V2 DPF1 FANCF PPP4R1 ERCC6 RAD17 SMAD4 XRCC4 PIK3CG NEIL2

Column: 12916_2024_3257_MOESM1_ESM.xlsx-Table_S1-Unnamed_14
Genes (11): CHEK1 XRCC5 DPF2 NEIL3 FANCG RAD9A PPP4R2 BAP1 ERCC8 POLD1 PIK3R1

Column: 12916_2024_3257_MOESM1_ESM.xlsx-Table_S1-Unnamed_15
Genes (11): NTHL1 CHEK2 FANCI PPP4R4 PIK3R2 DPF3 XRCC6 POLD2 RAD9B GTF2H1 BLM

Column: 12916_2024_3257_MOESM1_ESM.xlsx-Table_S1-Unnamed_16
Genes (10): GTF2H3 FANCE MDM2 RFC2 PREX2 RAD50 OGG1 POLD3 FANCL SMARCE1

Column: 12916_2024_3257_MOESM1_ESM.xlsx-Table_S1-Unnamed_17
Genes (10): FANCM SMARCD1 FANCC PARP1 GTF2H4 RFC3 RAD51 MDM4 POLD4 PRKACA

Column: 12916_2024_3257_MOESM1_ESM.xlsx-Table_S1-Unnamed_18
Genes (10): RFC1 HES1 FANCF GTF2H5 PRKAR1A PARP2 RFC4 RAD51B PRKDC SMARCD2

Column: 12916_2024_3257_MOESM1_ESM.xlsx-Table_S1-Unnamed_19
Genes (10): RFC5 PARP3 PALB2 FANCG RAD51C RFC2 SMARCD3 RICTOR LIG1 TP53

Column: 12916_2024_3257_MOESM1_ESM.xlsx-Table_S1-Unnamed_20
Genes (9): MMS19 RFC3 BCL7A TIMELESS RB1 RAD51D RAD51 FANCL PARP4

Column: 12916_2024_3257_MOESM1_ESM.xlsx-Table_S1-Unnamed_21
Genes (9): RFC4 RAD52 FANCM BCL7B WEE1 TIPIN RAD51C PCNA MNAT1

Column: 12916_2024_3257_MOESM1_ESM.xlsx-Table_S1-Unnamed_22
Genes (9): RFC5 RAD54B POLR2A RMI1 RAD50 TP53 BCL7C WEE2 PNKP

Column: 12916_2024_3257_MOESM1_ESM.xlsx-Table_S1-Unnamed_23
Genes (7): RMI2 ACTL6A POLB RAD54L RAD51B POLR2B RPA1

Column: 12916_2024_3257_MOESM1_ESM.xlsx-Table_S1-Unnamed_24
Genes (7): CENPX POLD1 RAD54L2 ACTL6B RPA2 RAD51D POLR2C

Column: 12916_2024_3257_MOESM1_ESM.xlsx-Table_S1-Unnamed_25
Genes (7): TELO2 RPA3 SS18 POLD2 RDM1 RAD52 POLR2D

Column: 12916_2024_3257_MOESM1_ESM.xlsx-Table_S1-Unnamed_26
Genes (6): RECQL POLR2E ATRX TOP3A RAD54B POLD3

Column: 12916_2024_3257_MOESM1_ESM.xlsx-Table_S1-Unnamed_27
Genes (5): TOP3B RAD54L RECQL4 POLD4 POLR2F

Column: 12916_2024_3257_MOESM1_ESM.xlsx-Table_S1-Unnamed_28
Genes (5): POLE POLR2G RECQL5 RECQL UBE2T

Column: 12916_2024_3257_MOESM1_ESM.xlsx-Table_S1-Unnamed_29
Genes (5): POLR2H USP1 XRCC2 POLE2 RMI1

Column: 12916_2024_3257_MOESM1_ESM.xlsx-Table_S1-Unnamed_30
Genes (5): POLE3 RMI2 POLR2I WDR48 XRCC3

Column: 12916_2024_3257_MOESM1_ESM.xlsx-Table_S4-Unnamed_2
Genes (515): STAG2 MTOR GLI1 ABCB1 FANCE PML IL7R NPM1 JUN FGF19 FPR1 ZNF703 TRIO CDK6 RET CEBPA TBX3 PARP4 KDM5B POLE MST1R PIK3C2G FGFR2 AMER1 MAP3K1 EPCAM SRMS FOXO1 FANCF DCTN1 EPHA3 TP63 CD74 LIMK1 PRKAR1A STK11 NFE2L2 AFF3 SMARCA4 PIK3R2 FUBP1 RAC1 RNF43 YES1 IRS2 PIK3CB LRP1 NOTCH4 PRKCI CYLD MSH3 ERBB3 RASA1 CD79A FARP1 LRIG1 VAV1 PDGFRA SSX1 ARHGEF17 MYCN AXIN1 AKT1 ARID1A ARID1B ACVR1B TFEB ERCC4 BLK COL1A1 CLDN18 PRSS1 ITK SERPINB3 SMAD4 PTPRO NT5C2 BTK AURKA FAT4 ACVR2A CDKN2B BCL2 HCK TNFSF13B PTPN11 MACC1 CCND2 ARID2 DDR2 BCORL1 ARAP3 BAP1 CREB3L1 TET2 RUNX1T1 PAK3 CDK8 EPHA2 RIT1 B2M DEF6 RAD50 KEL NSD2 NKX2-1 PALB2 CD1D TSC2 RPTOR SPEN MLH1 FBXO31 RAD54L PAK1 JAK3 CDC42 CRKL NRG3 PRSS8 SRC PTPRT BCOR KMT2C MET CFTR WT1 KMT2A ZRSR2 DLC1 RHOA LYN DIS3 RARA PAX7 GABRA6 NCOR1 FANCL SRGAP1 FOXL2 BRD4 MSH6 KMT2D GNAQ SMARCD1 NTRK1 CDKN2A BRCA2 MAP2K4 YWHAE PBRM1 NF2 AXL BCR NUTM1 PKN1 ATF1 DRD2 EPHA7 KDM5A NTRK3 GNAS ECT2 MYBL1 FYN EPHA5 NBN FGF12 TEK CDC73 CDK12 FAT3 FH SETD2 ROCK2 FGF18 SLX4 NSD3 PREX2 PMS2 KDR ARHGAP4 KLHL6 AXIN2 REL MGMT RELA CYP2D6 WNK1 NTRK2 MTAP ERCC2 CAMTA1 NOTCH3 ABL2 NUP93 IRF4 RNASEL U2AF1 RBBP8 ATR HSP90AA1 TSHR SF3B1 INPP4B GEN1 KAT6A HGF RELB ATRX IRF1 ETV4 ADAM29 ROCK1 FUS TAF1 FGFR3 CD22 FLT3 JAK1 GATA3 RBM10 ARHGAP6 KDM6A PARP2 CHD4 TET1 MAGI2 RXRA PIK3CG BCL2L11 BLM CHEK2 EPHB4 HRAS VHL LRP2 CASP8 MYD88 GATA6 FLCN IGF2 IGF1R SMARCB1 GATA1 CCND3 CTNNA1 VGLL3 SUFU ZNF750 MED12 TNFRSF14 FGF3 SPOP PTCH1 NET1 ETV6 GLI3 MPL WEE1 SMO FANCG PAX5 GNA13 ZBTB2 PRDM1 PRKDC CD1E TSC1 WRN FANCD2 AKT2 CEACAM3 IDH1 PKD2 BRIP1 NCOA2 PIM1 SGK1 SMAD3 EP300 PTEN SLC34A2 BCL6 CREB3L2 TOP1 RAD51C TERT NR4A3 PBX1 MKNK1 NF1 FANCM CD36 FANCA PARP1 KEAP1 EMSY BRCA1 SMARCA2 STAT4 MUC16 YAP1 APC CSF1R FGF10 SYK FOS MYOD1 PIK3C3 MYB INHBA SOX10 ARAF ERCC5 FBXW7 MRE11 MAP2K1 NFIB ROS1 FGF14 MEN1 PDCD1 NOTCH1 TGFBR2 FGF23 PDGFB MAF BARD1 PDGFRB LZTR1 PIK3R1 CSF3R FOXA1 DDR1 KIT CSK DNMT3B STAT6 LCK CCN6 CALR ERG TIE1 MECOM MAP2K2 PAX3 LMO1 MITF PLCG2 SPTA1 RHBDF2 NAB2 KDM5C IKBKE XRCC3 TCF7L2 RECQL4 SKP2 MAP4K5 NTHL1 FLT4 CBL MDM2 TGFBR1 DAXX GNA11 FLI1 ALK RAD52 EWSR1 CDKN1A SETBP1 LRP1B DPYD EZH2 PIK3CD TSPAN31 CIC EPHA6 ETV1 CD274 TYRO3 LOXL2 ERBB2 GRIN2A SDHA ARHGEF25 ASXL1 PDK1 MCF2L JAK2 MAPK1 CTNNB1 TNK2 LTK FAS AKT3 PRKACB RUNX1 ETV5 NRAS ADGRA2 GRM3 SLC6A2 CTCF RECQL MTG1 SLIT2 CHEK1 REV3L TENT5C PRKN FOXP1 CDH1 AR FGFR4 RANBP2 FGF6 BRAF EGFR GLI2 TNFRSF19 SOX9 IRF2 PRKACA GATA4 TNFAIP3 XRCC2 FAT1 TP53 ABL1 MSH2 PPP2R1A CD70 HNF1A E2F3 QKI STAT3 PTK2 RB1 PARP3 CREBBP GID4 TRAF7 NSD1 ESR1 DOT1L MYC TIPARP ALOX12B KRAS FAM135B FGFR1 RICTOR CHD2 POLD1 FLT1 DNMT3A MYH11 SND1 TLX1 HDAC9 TET3 CUL4A PIK3C2B GREM1 NRG1 CARD11 ZNF217 ABRAXAS1 MERTK SMAD2 CCND1 IKZF1 FGF2 ZNRF3 SOX2 POLB BIRC3 RAF1 IDH2 DICER1 MCL1 TYK2 BMPR1A CUL3 BTG1 NEK11 ERRFI1 OBSCN SNCAIP ATM NOTCH2 EPHA8 ERBB4 USP6 FGR APEX1 EPHB1 MAP3K13 ARHGEF10 RAD54B PHF6 XPO1 PIK3CA CD1A VEGFA CD1B TOP2A NECTIN4 BIRC5 ANTXR2 SIK1 ZFHX3

Column: 12916_2024_3257_MOESM1_ESM.xlsx-Table_S5-Unnamed_1
Genes (470): MAF ERBB3 AKT3 EGFR SRGAP1 ZRSR2 TOP1 AR RAD54L MED12 EPHB4 RELB NCOA2 CCND3 TP63 NRG3 ETV6 BCL2 ASXL1 RNF43 MLH1 KAT6A ADGRA2 CDK4 BCL6 AXIN2 CDH1 GATA3 ETV4 BCORL1 LRP1B BRAF NTRK1 EZH2 CFTR MAPK1 FGF10 RUNX1 IRF4 IGF1R FGF23 FLT3 DPYD NAB2 ERRFI1 CD1B FOXL2 NOTCH3 QKI SETD2 PAK3 CCN6 ADAM29 MYCN NT5C2 RXRA GNAQ ERG GATA1 IRF2 PBRM1 RAD54B LZTR1 SMAD3 ROS1 ATF1 PRKCI ETV1 ATR MCF2L NF2 PIK3R1 KLHL6 MSH6 TBX3 GLI2 RAD51 NR4A3 FAT3 MAP2K4 SMARCB1 NRG1 AKT2 RELA PALB2 MPL ARFRP1 CREBBP BRCA2 LRP1 RIT1 AXIN1 CYLD CEBPA ARID1B KRAS CTNNB1 TSC1 ZNF217 RBBP8 ERBB4 PRKACA BCOR EPHA2 DDR1 CDKN2B MUC16 SIK1 INHBA ABCB1 JUN XPO1 ZFHX3 MAP3K13 GNA13 CASP8 SPOP NTHL1 GNAS APC CYP2D6 ESR1 STAG2 AMER1 SND1 OBSCN ABL1 EP300 PDCD1 PDGFRA TAF1 EPHA3 SDHA HNF1A ALK TYK2 ERCC1 YES1 PPP2R1A TENT5C RAD51C TP53 BTK NRAS HMGA2 CREB3L1 RPTOR TSC2 MDM2 FRS2 HCK NUTM1 PDCD1LG2 NFIB BLK PIM1 IKZF1 MYD88 GLI1 FLT1 DNMT3A PTPRO MAP4K5 NOTCH1 VHL BMPR1A WNK1 FUS PREX2 JAK1 ARHGAP4 CHD4 CCND2 AURKA FGFR1 PIK3CB CD1E TNK2 RICTOR MYOD1 MST1R ERBB2 LRP2 DOT1L APOBEC3B CALR CD1A BRD4 CARD11 SGK1 CDK6 AKT1 PML FLI1 GATA4 CIC CD1C NOTCH4 POLE ABL2 NSD3 FGF14 PIK3CA KMT2A PHF6 FANCM NFKBIA MTAP SETBP1 RHBDF2 REL CRKL VEGFA MACC1 CTCF ALOX12B TET2 PARP3 PRKDC MTOR NTRK3 ARAP3 DEF6 RAD50 CDK12 NSD1 ARHGEF10 MTG1 WT1 ARHGEF17 BTG1 PRDM1 KDM5A MAP3K1 TSPAN31 NOTCH2 MSH3 KMT2D IRF1 RARA ERCC5 BRIP1 CCNE1 CDK8 IL7R RET CUL4A IKBKE ATM BIRC3 CREB3L2 SLX4 FAT1 STK24 PIK3R2 MSH2 FGR VGLL3 PKD2 TET3 ACVR1B NBN TCF7L2 LTK PIK3CG CXCR4 NKX2-1 SOX9 AXL B2M PLCG2 STK11 ERCC4 KEL ARID1A ARHGAP6 LMO1 TET1 TOP2A MITF TIPARP CSF1R LIMK1 ZNRF3 TNFRSF19 KDM5B TRIO CUL3 U2AF1 RANBP2 RHOA CBL NFE2L2 ZNF750 ARAF SRMS PTPN11 PARP4 RAC1 ZNF703 FANCD2 FGF3 HDAC9 PTPRT RECQL4 FLT4 FOXO1 CD1D PAX5 FGF4 FGF19 JAK3 GNA11 TGFBR1 RAD52 NEK11 MYH11 GATA6 FAT4 IDH1 FBXW7 SPTA1 FPR1 HGF BRCA1 FGFR3 FOS IDH2 PTCH1 RUNX1T1 CDC73 PRSS1 PDGFRB SRC SF3B1 TEK PIK3C2G BAP1 KDM6A MYB EPHA5 EPHA6 PTK6 E2F3 CDKN2C FAM135B DICER1 FANCA KDR SMAD4 TYRO3 GRIN2A SOX2 BCR MAP2K1 GRM3 MCL1 RB1 SOX10 SMO HSD3B1 FH FANCL FGFR2 PRKN DDR2 PDGFB NCOR1 EWSR1 FGFR4 LCK FAS SMAD2 H3-3A SLIT2 FANCE ACVR2A FGF6 CDKN1A CHD2 TRAF7 PTK2 ITK POLD1 TFEB CCND1 EPHB1 NTRK2 PIK3C2B SNCAIP PBX1 EPHA8 FBXO31 ARID2 HSP90AA1 MGMT SMARCD1 SPEN FLCN RBM10 CDKN2A FANCG PTEN ATRX EPHA7 COL1A1 POLB TNFAIP3 MAGI2 RAF1 MRE11 FYN TGFBR2 TIE1 GLI3 CDKN1B PARP2 MEN1 NUP93 MET DLC1 GABRA6 CSK KDM5C DAXX CTNNA1 AFF3 NSD2 STAT3 JAK2 KMT2C CSF3R MYBL1 ANTXR2 SLC6A2 STAT4 RASA1 BIRC5 IRS2 WRN MYC PMS2 TSHR ROCK1 PARP1 SUFU BLM FGF12 PRKAR1A MERTK CHEK2 MECOM MDM4 MAP2K2 ROCK2 BARD1 REV3L INPP4B TERT EMSY KIT DNMT3B NF1 KEAP1 SMARCA4 PAX3 PAK1 FOXP1 CAMTA1 BCL2L11
